Paper: PMC8886445
Gene lists read by software from the paper's tables and supplementary files (Rummagene). Names were converted to human gene symbols, whatever the organism studied; row order is not kept.

Column: Table_2.xlsx-Sheet1-List_for_gene_mutations_that_significantly_associated_with_OS_in_immunotherapy_cohort
Caption: early work, we screened all mutations significantly associated with prognosis in immunotherapy cohort ( **Supplementary Table 2**)  Click here for additional data file
Genes (32): ABL1, ASXL1, EPHA5, EPHA7, ERBB4, FH, HNF1A, IL7R, MAP2K1, MAX, MED12, MET, MGA, MYOD1, NF2, NOTCH1, NOTCH2, NTRK3, PAK5, PBRM1, PGR, PIK3C3, PMS2, PPP2R1A, PTPRD, RAD21, REL, RET, RICTOR, SMO, TET1, ZFHX3

Column: Table_1.xlsx-Sheet1-Gene_list_for_DDR_pathways
Caption: treated with ICIs (28, 40, 41). Therefore, a total of 8 DDR pathways ( **Supplementary Table 1**)  Click here for additional data file
Genes (199): AEN, APEX1, APLF, APTX, ATM, ATR, ATRIP, BIVM-ERCC5, BLM, BRCA1, BRCA2, BRIP1, CCNH, CCNO, CDK7, CENPS, CENPX, CHEK1, CHEK2, CUL3, CUL4A, CUL5, DCLRE1C, DDB1, DDB2, DMC1, DNTT, ELOA, ELOA2, ELOB, ELOC, EME1, EME2, ERCC1, ERCC2, ERCC3, ERCC4, ERCC6, ERCC8, EXO1, FAAP100, FAAP24, FAN1, FANCA, FANCC, FANCD2, FANCE, FANCF, FANCG, FANCI, FANCL, FANCM, FEN1, GEN1, GTF2H1, GTF2H3, GTF2H4, GTF2H5, HES1, HFM1, HLTF, HMGB1, HUS1, HUS1B, LIG1, LIG3, LIG4, MBD4, MLH1, MLH3, MMS19, MNAT1, MPG, MRE11, MSH2, MSH3, MSH4, MSH5, MSH6, MUS81, MUTYH, NBN, NEIL1, NEIL2, NEIL3, NHEJ1, NTHL1, OGG1, PALB2, PARP1, PARP2, PARP3, PARP4, PCNA, PEDS1, PER1, PER2, PER3, PMS1, PMS2, PNKP, POLB, POLD1, POLD2, POLD3, POLD4, POLE, POLE2, POLE3, POLE4, POLH, POLI, POLK, POLL, POLM, POLN, POLR2A, POLR2B, POLR2C, POLR2D, POLR2E, POLR2F, POLR2G, POLR2H, POLR2I, POLR2J, POLR2J2, POLR2K, POLR2L, PPP4C, PPP4R1, PPP4R2, PPP4R3A, PPP4R3B, PPP4R4, PRKDC, RAD1, RAD17, RAD18, RAD23A, RAD23B, RAD50, RAD51, RAD51B, RAD51C, RAD51D, RAD52, RAD54B, RAD54L, RAD54L2, RAD9A, RAD9B, RBX1, RDM1, RECQL, RECQL4, RECQL5, REV1, REV3L, RFC1, RFC2, RFC3, RFC4, RFC5, RMI1, RMI2, RPA1, RPA2, RPA3, SEM1, SLX1A, SLX4, SMUG1, SPO11, TDG, TDP1, TELO2, TIMELESS, TIPIN, TOP3A, TOP3B, TP53, UBE2B, UBE2N, UBE2T, UBE2V1, UBE2V2, UNG, USP1, WDR48, WRN, XPA, XPC, XRCC1, XRCC2, XRCC3, XRCC4, XRCC5, XRCC6
